Paper: PMC12807931
Gene lists read by software from the paper's tables and supplementary files (Rummagene). Names were converted to human gene symbols, whatever the organism studied; row order is not kept.

Column: DataSheet3.xlsx-C33A_dysregulated_genes-Upregulated_genes_in_C33a
Genes (106): ABHD14A-ACY1, ACAT2, ACMSD, ACO2, ACP5, ACSBG1, ACSM3, ACY1, ADCY7, AGMAT, AK6, ALDH1A3, ALDOA, ALDOB, ALG1, ALG11, ALOX15, ALPG, AMACR, AMDHD2, ARG2, ASMT, ASNS, ATP12A, ATP5F1E, ATP5MF, ATP6V1C2, B3GALNT2, B3GAT2, B3GNT4, BDH1, BRF2, BST1, CA2, CA3, CA4, CA5B, CBR1, CBR3, CBS, CERS1, CERS6, CHKB, CHURC1-FNTB, COQ6, CSGALNACT1, CYP21A2, CYP26C1, CYP2C19, CYP3A5, CYP3A7-CYP3A51P, DEGS2, DGKK, DGUOK, DHRS4, DHRS4L2, DHRSX, ENOSF1, FBP2, FDPS, FMO4, FNTB, FUT2, FUT4, FUT5, FUT7, GALNT3, GALNT4, GNG10, GNG13, GNG3, GNGT2, HGF, IGF2, ISY1, ISY1-RAB43, KDR, MRPS18A, MRPS18C, MTHFS, PAK6, PDGFB, PIK3R3, PLA2G12B, PLA2G4B, PLA2G4F, PRPF40B, RASA4, RASAL3, RASGRF1, RPL10L, RPL17, RPL36A, RPL36A-HNRNPH2, RPS10, RPS10-NUDT3, RPS27A, RPS5, SLCO1B3, SLCO1B3-SLCO1B7, SLCO2B1, SRSF9, ST20-MTHFS, SYNGAP1, TYMS, U2AF1

Column: DataSheet3.xlsx-C33A_dysregulated_genes-C33A_downregulated_genes
Genes (70): ABLIM3, CDH13, DNAAF6, EVC2, FAM3D, FAP, FCGR3B, FGF21, FGF5, FGFBP2, FOXE1, GSDMA, H2AJ, HOXA9, HTR3E, IRAG1, IZUMO3, KCNA1, KCNIP1, KLHL40, KRTAP5-10, KRTAP5-7, LHX8, LRAT, MAOB, MARCOL, MS4A15, MS4A6E, MYBPH, MYL1, NGF, NME5, NPM2, NWD2, OR11H4, OR2V2, OTOP2, PARP15, PAX4, PDE3A, POU2F3, PRLHR, PROP1, PRR20G, PTGFR, RAPGEF5, RGS1, RPL10L, SDR16C5, SDR42E2, SLC2A2, SLC39A12, SLC5A1, SLC5A7, SLC9A4, SLC9C1, SNCAIP, SPESP1, SPINK13, SULT1C3, TAFA4, TCEAL2, TCEAL9, TEKT4, TMEM215, TPH2, TPPP2, WFDC5, ZNF80, ZSWIM2

Column: DataSheet3.xlsx-Dysregulated_genes_in_SiHa-SiHa_upregulated_genes
Genes (134): ACACA, ACMSD, ACOX2, ACSBG1, ACSM3, ACSM6, ADA2, ADCY10, ADH6, AQP7, ARG1, ARG2, ASMTL, ATP12A, ATP2B3, ATP6V1C2, B3GALT2, B3GAT2, B3GNT4, BAAT, BBOX1, BHMT, BHMT2, C3AR1, CA1, CA4, CA7, CALML6, CD80, CD8B, CDH15, CDH4, CERS3, CHRM4, CHRNA2, CHRND, CHRNE, CKMT2, CLDN10, CLDN14, CLDN22, CLDN3, CNTN2, CYP2A7, CYP2W1, CYP3A5, CYP3A7, CYP7A1, DEGS2, DRD1, DRD4, ENO4, ENTPD3, F2RL2, FBP2, FLT1, GABBR1, GGT5, GLDC, GLRA1, GLS2, GPAT2, GPX2, GRIK1, GRIN3B, HAAO, HGD, HLA-F, HMGCS2, HMOX2, HSD17B1, HTD2, HTR2B, HTR6, HYI, IDI2, IGSF11, ILK, ITGA4, ITGAL, ITGB7, JAM3, KDR, KMO, LALBA, LIPG, LRRC4, LTB4R2, MIF, MLNR, MOGAT1, MTMR7, MYLK4, NDUFA6, NFASC, NPB, NPY4R, NT5DC4, OPRD1, OPRL1, P2RY13, PATE1, PATE2, PATE3, PATE4, PGAM2, PHKG1, PIGF, PIGW, PLA2G4F, PLB1, PLCD4, PLD4, PLIN5, PLN, PLTP, PMCH, PTGDR, PTPRC, RDH13, RGN, RLN3, SLC8A3, SLURP1, ST20-MTHFS, TACR1, TAT, TIGIT, TREH, TRHR, UGT1A1, UGT1A3, UGT1A5, UGT1A9

Column: DataSheet3.xlsx-Dysregulated_genes_in_SiHa-Downregulated_genes_in_SiHA
Genes (41): BIRC5, BMP2, BMP7, CCNB1, CCND1, CDK1, CKS2, CSNK1E, CXCL8, FZD5, FZD8, GDF5, GNG10, GNG2, HMOX1, HRAS, HSP90AA1, HTR7, IL7R, JUN, JUP, KIT, LAMA2, LAMA4, NGF, PDGFA, PDGFRA, PLA2G2A, PRKCG, RASA4, RASAL3, RASSF1, RNF152, RRAGC, SCRIB, SERPINE1, SESN2, SNAI2, VEGFB, WNT16, WNT7B

Column: DataSheet4.xlsx-C33A_MXE_events-gene_id; DataSheet4.xlsx-C33A_MXE_events-gene_name
Genes (404): AAK1, ABCC1, ABI2, ABL1, ACACA, ACIN1, ACLY, ACSL3, ACTG1, ADAR, ADD1, ADGRG6, ADGRL1, ADNP, AGAP1, AHCTF1, AMFR, ANKRD11, ANKRD17, ANO6, ANXA2, ANXA6, AP1B1, AP2B1, AP2M1, AP3D1, APBB2, APLP2, APP, ARB2A, ARHGAP11A, ARHGDIA, ARHGEF12, ARID1B, ATF4, ATF7IP, ATN1, ATP11A, ATP5F1C, ATRX, ATXN2, AXIN1, B2M, BAZ1B, BAZ2A, BBX, BCLAF1, BPTF, BRD2, CABIN1, CAD, CALD1, CALU, CAMSAP2, CANX, CAPZB, CARM1, CASP2, CBX5, CCDC88A, CCNY, CDC42, CDK16, CENPE, CEP170, CHD1, CIC, CIZ1, CKAP5, CLSTN1, CNN2, CNN3, CNOT9, CPSF6, CREBBP, CRK, CSDE1, CSNK1D, CSNK2A1, CYFIP1, DAG1, DBN1, DCAF8, DCTN1, DDX42, DDX6, DENND5A, DEPDC1, DHFR, DHX33, DHX9, DIAPH1, DIDO1, DLG5, DLGAP5, DNM1L, DNMT1, DPYSL2, DYNC1LI2, ECPAS, ECT2, EEF1B2, EIF3C, EIF3CL, EIF4E3, EIF4G1, EIF4G2, EIF4G3, EIF4H, EIF5A, ENAH, ENTREP3, ERBB4, ERC1, ESYT2, ETF1, FAM168A, FAM168B, FLII, FLNA, FLNB, FOXM1, FOXO3, FUBP1, FXR1, GAA, GANAB, GAPDH, GATAD2A, GATAD2B, GNAS, GNB1, GOLGA4, GPI, GSE1, GTF2I, H2AC18, H2AZ2, H2BC18, H3C14, H4C14, HDLBP, HERC2, HLTF, HMGA1, HMGB1, HMGCR, HNRNPA1, HNRNPA2B1, HNRNPC, HNRNPD, HNRNPDL, HNRNPF, HNRNPH1, HNRNPK, HNRNPL, HNRNPM, HNRNPR, HNRNPUL1, HP1BP3, HSP90AA1, ILF3, INCENP, INTS3, ITGB1, KARS1, KCNQ2, KDM1A, KDM2A, KDM5C, KIF1A, KIF1B, KIF23, KLF13, KLHL5, KTN1, LARP1, LARS1, LMNB1, LPCAT1, LRBA, LSM14A, LY6E, MACROH2A1, MAGEA4, MAGED1, MAP4, MAP4K4, MAP7D1, MAZ, MCCC2, MDM2, MGA, MGAT5, MIF, MINK1, MKI67, MLIP, MLLT10, MLLT6, MOB1A, MOV10, MPRIP, MYADM, MYEF2, MYH10, MYO19, MYO1C, MYO5A, NACA, NAP1L1, NBEAL2, NCAPG2, NCOA4, NCOA6, NCOR2, NECTIN2, NEO1, NF1, NF2, NFAT5, NFE2L1, NFIA, NFIC, NHSL3, NME4, NOMO1, NOMO3, NPEPPS, NPM1, NR2C2, NR5A2, NSD1, NSD2, NUMA1, NUP62, NUP98, ODC1, OSBPL8, OSBPL9, PABPC4, PABPN1, PAICS, PAPOLA, PAWR, PCBP2, PCGF3, PCM1, PCNT, PEDS1, PHF3, PICALM, PIK3C2A, PIP4K2B, PIP5K1A, PKM, PLBD2, PLCB3, PLEC, PLXNB2, PNPLA6, POLR2B, POM121, PPFIA1, PPP1CB, PPP6R3, PPT1, PRC1, PRELID3B, PRICKLE1, PRKAR1A, PRKDC, PRPF8, PSMB3, PSMD1, PTBP1, PTK7, PTP4A2, PTPRF, RANBP1, RANGAP1, RAPGEF2, RAVER1, RBBP6, RBBP7, RBBP8, RBMX, RCC1, RFWD3, RHOA, RHOC, RIF1, RLIM, RNF4, RNPS1, RPL10, RPL13, RPL17, RPL21, RPL37, RPL41, RPRD2, RPS17, RPS18, RPS27A, RPS29, RPS3, RTN4, SACK1H, SACS, SBF1, SCRIB, SEC16A, SEC24B, SEPTIN6, SETD2, SETD5, SF1, SIN3A, SLC38A1, SLC4A2, SLIT2, SMAD2, SMARCA1, SMARCC2, SMC4, SMPD4, SON, SPAG9, SPIRE1, SPTAN1, SPTBN1, SREBF1, SREBF2, SRP72, SRRM1, SRSF2, SRSF6, STIP1, STMN1, STOML2, SUPT6H, SURF4, SUZ12, SYNCRIP, SYNE1, SYNE2, TAB2, TAF15, TAF4, TAF9, TBC1D14, TBC1D9B, TBL1X, TCERG1, TCF20, TCF3, TGOLN2, THOC5, TJP1, TKT, TLE5, TMEM184B, TMPO, TNFRSF10B, TNPO1, TNPO2, TNRC6B, TPD52L2, TPI1, TPM3, TPT1, TRIP12, TRRAP, TTC3, TUG1, TXLNA, UBA1, UBA52, UBAP2, UBE2D3, UBE2V1, UBE4B, UBTF, USP7, VAPA, VCL, VPS13A, WAC, WNK1, XPO7, YAP1, YME1L1, YWHAB, YWHAE, YWHAZ, ZDHHC20, ZFAND5, ZFP36L1, ZMIZ2, ZMYM4, ZNF207, ZNF236, ZNF451

Column: DataSheet4.xlsx-C33A_A3SS_Top_10-gene; DataSheet4.xlsx-C33A_top_events-gene
Genes (8): ATL2, DOCK9, HINFP, MIGA1, PSD, STOML2, ZDHHC21, ZMYM1

Column: DataSheet4.xlsx-SiHa_MXE_Top_10-gene_id; DataSheet4.xlsx-SiHa_MXE_Top_10-gene_name
Genes (5): FKBPL, H2BC12L, IER3, KRABD2, LTB4R

Column: DataSheet4.xlsx-C33A_SE_Top_10-Column1
Genes (8): ACSS1, CDCA7L, HIGD1B, LDB3, NMU, NNAT, SULT1A1, TMEM139

Column: DataSheet4.xlsx-SiHa_A3SS-gene_name
Genes (6): COX16, MTERF1, NKX2-5, PJA1, TXNL4A, ZNF765

Column: DataSheet4.xlsx-C33A_RI_events-gene_id; DataSheet4.xlsx-C33A_RI_events-gene_name
Genes (1026): ABCC8, ABCD4, ABHD11, ABI2, ABL2, ACAA1, ACAD11, ACADVL, ACBD4, ACBD5, ACP1, ACP6, ACTG1, ACTMAP, ADAM15, ADAR, ADARB1, ADAT1, ADM2, AEBP2, AGER, AGO4, AHCY, AIFM1, AK2, AKAP8L, AKIP1, AKR1A1, AKR1B1, ALDH3A2, ALDH4A1, ALG9, ALS2CL, AMACR, AMBRA1, AMDHD2, AMT, AMZ2, ANKRD28, AP1G2, AP1S2, AP3M1, APBB1, APH1A, ARFRP1, ARHGAP11A, ARHGAP33, ARHGDIA, ARHGEF18, ARHGEF7, ARHGEF9, ARL13B, ARL16, ARL4C, ARL6, ARL6IP4, ARMC5, ARMCX5, ARMCX5-GPRASP2, ARRDC1, ARSA, ASL, ASTN2, ATAT1, ATF4, ATG3, ATOSB, ATP11C, ATP2A2, ATP5F1D, ATP5IF1, ATP5MC3, ATP5PF, ATP6V0B, ATP6V1E2, ATXN2L, AUP1, AZIN2, B4GALNT1, B9D1, BAD, BAIAP2, BAX, BAZ1B, BAZ2A, BCAM, BCKDHB, BCKDK, BCL2L11, BCS1L, BET1, BET1L, BEX3, BICD2, BLOC1S2, BOLA2, BOLA2-SMG1P6, BORCS7, BRCA1, BRD1, BRD3OS, BRWD1, BSDC1, BTBD3, C11orf24, C11orf98, C14orf132, C14orf93, C18orf54, C1QTNF6, C21orf58, C2orf81, C5orf24, C6orf120, C9orf72, CA11, CACTIN, CALM2, CAMKV, CAMTA1, CANT1, CAPRIN1, CAPRIN2, CARD19, CARMIL2, CATSPER2, CBS, CC2D1B, CCDC106, CCDC107, CCDC125, CCDC163, CCDC28B, CCDC30, CCDC57, CCDC82, CCDC88A, CCNG1, CCNL2, CCNO, CCNT2, CCNYL1, CCPG1, CD164, CD59, CDC16, CDC42SE2, CDCA2, CDCA4, CDCA8, CDIN1, CDK17, CDK2AP2, CDK5RAP3, CDKN2D, CEBPZOS, CELF1, CELF2, CELF5, CENPL, CEP83, CFAP298, CFLAR, CGREF1, CHAC1, CHLSN, CHN1, CHPF2, CHRD, CIAO2A, CIAO2B, CILK1, CIRBP, CIZ1, CKAP2L, CKB, CLBA1, CLIC1, CLK1, CLN3, CMTM4, CNTROB, COA6, COASY, COCH, COPS7A, COX11, CPT1B, CREB1, CREBZF, CRKL, CSK, CSNK2A1, CSTF3, CSTPP1, CTNNB1, CTNS, CTPS1, CTTN, CUTA, CYB561A3, CYFIP1, DAZAP2, DBF4B, DBI, DCAF1, DCAF11, DCAF4, DCAF7, DCLRE1B, DCTN1, DDIT3, DDX3X, DDX41, DELE1, DENND3, DEPDC4, DERPC, DET1, DFFA, DHRS12, DHRS4L2, DHX8, DIABLO, DIS3L2, DKC1, DLL3, DMAC2, DMAP1, DMPK, DMXL1, DNAH14, DNAJB12, DNAJB2, DNAJC4, DNASE1, DNHD1, DNPH1, DOK3, DOK4, DPH7, DUSP18, DUSP22, DUSP28, DYRK1B, EARS2, EBNA1BP2, EDEM2, EFEMP2, EFHC1, EIF3C, EIF6, ELOB, ELOVL6, ELP5, ENDOV, ENG, ENO1, ENOSF1, ENSA, EPHB2, ERCC2, ERLIN1, EXOG, EXPH5, FAM111A, FAM114A2, FAM135A, FAM156B, FAM177A1, FAM219B, FAM3A, FBRSL1, FBXL22, FBXO3, FGFR1, FGFR4, FHIP2B, FIBCD1, FIGNL1, FIRRM, FKBP5, FLAD1, FLCN, FN1, FNBP1L, FNDC5, FOXO4, FRMD5, FXYD5, GAA, GABPB2, GALK2, GALNT11, GALNT16, GAPDH, GAREM2, GATD1, GBA1, GCAT, GCDH, GCH1, GDF9, GGCX, GIGYF1, GLB1L2, GLG1, GLYCTK, GLYR1, GMPPB, GMPR2, GOLGA7, GOLGA8A, GOLGA8B, GOSR2, GPALPP1, GPAT3, GPATCH2L, GPHRB, GPS1, GPSM2, GPX1, GPX8, GSTK1, GTPBP3, GVQW3, HACE1, HAGHL, HARS2, HCFC1R1, HDAC6, HDAC8, HDHD3, HDLBP, HEMK2, HES4, HEXD, HIP1R, HLA-DRB1, HLTF, HMGA1, HMGB1, HMGN3, HNRNPA1, HNRNPA3, HNRNPH1, HNRNPLL, HNRNPM, HOXA1, HOXB6, HOXD8, HPS4, HRAS, HSDL1, HSPH1, HTRA2, HUS1, ICAM3, ID1, IDH3B, IDH3G, IFT27, IFT43, IFT88, IGF2BP2, IL17RC, IL18BP, ILK, IMMP2L, IMP4, INTS3, INTS6, IP6K2, IREB2, ISCU, ISYNA1, ITPRIPL2, JKAMP, JMJD8, JRK, JRKL, JUP, KAT5, KAT8, KAZALD1, KCNC3, KCNC4, KCNH6, KCNK7, KCTD15, KDM2B, KDM6B, KHSRP, KIAA0319, KIF18B, KIFC2, KIN, KLF4, KLF7, KLHDC9, KMT5B, KNOP1, KPNA5, KRIT1, KYAT3, L3HYPDH, LARGE2, LARP1B, LBHD1, LCOR, LDB3, LENG8, LETM2, LETMD1, LGALS3, LKAAEAR1, LMBR1, LMO2, LOC112694756, LOC730098, LONP1, LONP2, LPGAT1, LRFN4, LRP10, LRSAM1, LRTOMT, LSS, LUC7L, LUC7L3, LZTS3, MAGEA2, MAP3K12, MAP7D1, MAPKAPK2, MAPKAPK5, MATCAP1, MBD1, MBOAT2, MCM3, MCM4, MCM7, MCRIP1, MDFI, MDK, MECR, MED19, MED22, MED23, MED8, MEMO1, METTL17, METTL21A, METTL23, METTL5, MEX3D, MFSD11, MICA, MICAL2, MIDEAS, MIEF1, MIEN1, MIER1, MIGA2, MITD1, MKNK2, MLST8, MMP24OS, MOGS, MOSPD3, MOV10, MPHOSPH9, MRFAP1, MRPL30, MRPL35, MRPL4, MRPL40, MRPL43, MRPL52, MRPS12, MRPS21, MRS2, MSH2, MSL1, MSTO1, MTERF4, MTF2, MTHFD2L, MTIF2, MTMR1, MTMR11, MTRF1, MXD3, MXRA7, MYADM, MYBBP1A, MYCL, MYEF2, N4BP2L2, NAA38, NAA60, NACA, NAGA, NAP1L1, NAPA, NAPB, NAPEPLD, NCAPD3, NCDN, NDRG2, NDUFA10, NDUFA2, NDUFB4, NDUFS2, NECAB3, NEIL2, NEK1, NELL2, NF2, NFKB2, NFKBIB, NGDN, NGRN, NIPBL, NIPSNAP3B, NISCH, NKIRAS2, NKX3-1, NLE1, NLRP2, NOMO2, NOP14, NOP16, NPC2, NPRL3, NR2C2AP, NRSN2, NSD1, NSD2, NSUN5, NT5C3B, NUDT16, NUDT8, NUP160, NUP43, NXF1, ODF2L, OGG1, ORC2, OTUB1, OTUD5, OXLD1, OXSM, P3H1, PABIR3, PABPC1L, PABPN1, PAFAH1B3, PANX2, PAPOLA, PAQR4, PAQR6, PARG, PARP3, PCID2, PCNP, PDCD2, PDE12, PDE4D, PDHB, PDK1, PDXDC1, PELP1, PER3, PEX26, PEX5, PFDN6, PFKM, PFN1, PGM3, PHAF1, PHF12, PHF6, PHF8, PHKG2, PHPT1, PHTF1, PHYKPL, PIANP, PIAS2, PIGG, PIGO, PIGP, PIGV, PIK3R3, PIN1, PIP4K2C, PJA1, PLAAT3, PLCB3, PLCD1, PLCXD1, PLEKHG1, PLEKHG2, PLEKHG5, PLIN2, PLPPR3, PMEL, PML, PMS1, PNISR, POFUT2, POLD2, POLE3, POLR1H, POLR3H, POM121, POMGNT1, POMT1, PPAN, PPCS, PPFIBP2, PPIL2, PPP1CB, PPP1CC, PPP2R1B, PPP2R3C, PPP4R3A, PQBP1, PRAME, PRDM15, PRKAR2A, PRKCG, PRKCSH, PRKD2, PRMT2, PRMT7, PRORP, PROSER3, PRP4K, PRRC1, PRRT2, PRRT4, PRX, PSMA1, PSMC3IP, PSMD11, PSMD13, PSME1, PSME3, PSMG3, PSMG4, PSPC1, PSRC1, PTAR1, PTDSS2, PTEN, PTGES2, PTPMT1, PTTG1, PURG, PWWP3A, PYCR1, PYGO1, QKI, QSOX1, QTGAL, R3HCC1, RAB24, RAB29, RAB40C, RAB43, RABEPK, RABGGTA, RABL2A, RAD54L, RALGAPA1, RANBP6, RANGRF, RAP2C, RARS2, RASSF7, RAVER1, RBL2, RBM19, RBM34, RBM41, REC8, RECQL, RELA, RELL2, RETREG2, REV1, RFX7, RGS4, RHBDF2, RHOBTB1, RHOT2, RIBC1, RIF1, RIMKLB, RMDN1, RMP24, RND3, RNF103, RNF167, RNF227, RO60, ROPN1L, RPL10, RPL13, RPL15, RPL17, RPL27, RPL28, RPL31, RPL36, RPL37, RPL41, RPL7L1, RPL8, RPP30, RPRD1A, RPRD2, RPS16, RPS17, RPS27, RPS27A, RPS3A, RPS6KC1, RPS6KL1, RRBP1, RSPH3, RSRP1, RTBDN, RTL8A, RUFY1, RUMY3, RUSC1, SALL2, SAMD8, SAP25, SAXO2, SAXO6, SCAF8, SCML2, SCRN2, SEC14L1, SEPTIN10, SEPTIN3, SEPTIN4, SERF2, SETD4, SETD6, SETMAR, SF1, SF3B1, SH2B1, SH3GLB2, SHISA5, SHPRH, SHROOM1, SKIL, SKP1, SLC10A3, SLC11A2, SLC25A1, SLC25A3, SLC25A35, SLC25A39, SLC2A11, SLC30A7, SLC33A1, SLC35A2, SLC35H1, SLC37A3, SLC39A13, SLC39A7, SLC41A3, SLC46A3, SLC5A6, SLC66A1, SLC67A2, SLC9A6, SLFN11, SMARCAD1, SMARCC2, SMOX, SMUG1, SNAPC3, SNORC, SNRNP27, SNW1, SNX16, SNX21, SNX27, SNX5, SNX6, SOD2, SPACA6, SPDL1, SPIN2B, SPNS1, SPRTN, SPSB2, SRA1, SRRM1, SRSF1, SRSF10, SRSF2, SRSF8, SS18L1, ST3GAL1, ST3GAL4, STAMBP, STARD4, STEAP2, STIL, STOML1, STRADA, STX10, STX16, STX4, STYX, SUGP2, SUMO1, SUPT5H, SYNGR2, SYNM, TAF1A, TAF1C, TAMM41, TAOK2, TAOK3, TARS1, TBC1D20, TBCA, TCF19, TCF3, TCF7, TCIRG1, TDRP, TENT2, TET2, TGOLN2, THAP7, THRA, THTPA, THUMPD1, THYN1, TIAL1, TIMCC, TIMM8A, TINF2, TK1, TK2, TKT, TLCD5, TMED4, TMEM102, TMEM120A, TMEM121B, TMEM126B, TMEM138, TMEM139, TMEM147, TMEM161B, TMEM175, TMEM198, TMEM205, TMEM219, TMEM231, TMEM234, TMEM250, TMEM41B, TMEM67, TMEM74B, TMEM86B, TMEM8B, TMEM9, TMEM91, TMUB2, TNFRSF10B, TOMM40, TOP3B, TOR1AIP2, TOR2A, TP53, TP53AIP1, TP53I3, TRA2A, TRAM1, TRAPPC1, TRAPPC11, TRAPPC2L, TRIM13, TRIM41, TRIM5, TRIP12, TRMT1, TRMT112, TRMT2A, TRMT2B, TRNT1, TSEN2, TSEN34, TSLIG2, TSNAXIP1, TSPAN17, TSSC4, TTC14, TTC9C, TTI2, TTLL3, TUBB, TUG1, TULP3, TWF1, TXNRD2, TYMP, UBE2E3, UBE2V1, UBE3A, UBL7, UBP1, UBXN1, UFM1, UHRF1, ULK2, ULK3, UNC119, UNKL, UPF3A, URM1, USP20, USP39, UXT, VAMP1, VAMP2, VAMP4, VASH2, VCPKMT, VEZT, VIPAS39, VPS28, WDR13, WDR18, WDR27, WDR33, WDR48, WDR73, WHR1, WHRN, WIPF1, WRAP53, WTAP, XBP1, YDJC, YJU2B, YPEL3, YY1AP1, ZBTB10, ZBTB21, ZBTB25, ZBTB35, ZBTB37, ZBTB44, ZBTB7B, ZC3H11A, ZCCHC18, ZDHHC1, ZDHHC23, ZDHHC4, ZFAND2B, ZFP28, ZFP36L1, ZFYVE16, ZKSCAN1, ZMAT3, ZMYM2, ZMYM3, ZNF12, ZNF142, ZNF160, ZNF174, ZNF226, ZNF248, ZNF266, ZNF280B, ZNF281, ZNF282, ZNF3, ZNF396, ZNF418, ZNF420, ZNF426, ZNF438, ZNF48, ZNF513, ZNF517, ZNF518A, ZNF525, ZNF532, ZNF558, ZNF577, ZNF580, ZNF621, ZNF641, ZNF652, ZNF7, ZNF711, ZNF714, ZNF74, ZNF747, ZNF773, ZNF776, ZNF780A, ZNF789, ZNF841, ZNF879, ZNHIT6, ZNRD2, ZSCAN21, ZSWIM7, ZWINT, ZXDC

Column: DataSheet4.xlsx-SiHa_SE_events-gene
Genes (186): A4GALT, ACYP1, ALG11, ALG2, ANAPC16, ANKRD9, ARL17A, ARLN, ARMC10, ATG12, BBIP1, BBS12, BDNF, BLCAP, BROX, C12orf76, C19orf12, C1GALT1C1, C1orf226, CD14, CD24, CDKN1A, CHAC1, CHAC2, CHLSN, CLMB, CMC1, CMC2, CMPK1, CMTR2, COPS9, COX14, COX16, CRK, CTAGE15, DCAF16, DLX1, DMC1, DNAAF2, DPH3, DUSP14, DYNLT2, ERCC6L, EXO5, F2R, FAHD1, FAM110A, FAM20C, FBXL12, FBXO48, FIGN, FLRT2, FOSL1, GARRE1, GBX2, GGCT, GPER1, GVQW3, HDHD3, HNMT, HRH1, HRK, IFIT1, IKBIP, INIP, ITPRID2, ITPRIP, JPH2, KANTR, KAZALD1, KCTD6, LARP6, LEPROT, LIPT1, LPAR6, LRRN2, MAFF, MDH2, METTL26, MFAP3, MGAT1, MORF4L2, MPV17L, MRPL14, MSANTD2, MT1F, MTERF1, MTHFD2L, NANOS3, NAT1, NHP2, NKX3-1, NPFF, NRM, PCDH7, PCDHA1, PCDHGA10, PCDHGA5, PCDHGA8, PCDHGB1, PCDHGB2, PCDHGB4, PCDHGB7, PCDHGC3, PCDHGC5, PDCD6, PDP1, PDP2, PEX11A, PGAP4, PHLDA3, PJA1, POLR1D, PPP1R10, PPP1R18, PSMG4, PTRH2, PXMP4, PYCARD, RABGEF1, RFLNB, RHOU, RMI1, RNASE4, RPL21, SAXO2, SAYSD1, SCAND1, SCOC, SENP8, SETMAR, SLC35E4, SLF2, SMIM12, SNX33, SOCS4, SP8, SPRING1, SPRY4, STK32C, TAF9, TCEAL4, TCEAL8, TCEAL9, THAP5, THEM6, THTPA, TIMM8B, TMEM11, TMEM139, TMEM167B, TMEM177, TRIR, TSC22D1, TSC22D2, TSC22D3, TTC39C, TWIST1, TXNL4A, TYSND1, TZMP1, UBIAD1, VCF1, VHL, VPS8, WHR1, WWOX, XKR6, ZBED3, ZBED8, ZBTB14, ZC3H10, ZFP62, ZFR2, ZIC5, ZNF138, ZNF281, ZNF345, ZNF394, ZNF488, ZNF503, ZNF518B, ZNF551, ZNF765, ZNF787, ZSWIM3

Column: DataSheet4.xlsx-SiHa_A5SS_events-gene_id; DataSheet4.xlsx-SiHa_A5SS_events-gene_name
Genes (186): ACYP1, ALG11, ALG2, ANAPC16, ANKRD9, APOLD1, ARMC10, ATG12, B3GNT2, BAG5, BBIP1, BBS12, BCL2L10, BLCAP, C19orf12, C1GALT1C1, C1orf216, C4orf46, C7orf25, CCDC121, CDC42EP3, CDKN1A, CDKN2B, CHAC2, CHST12, CITED2, CLMB, CMC1, CMC2, CMTR2, COMMD5, COPS9, COX14, COX16, CRK, DCAF16, DHFR2, DLX1, DMAC1, DNAAF2, DPH3, EGR3, ERCC6L, EXO5, F2R, FAHD1, FAM110A, FIGN, FLRT2, FOSL1, GBX2, GFOD1, GGCT, GJB3, GJC1, GPER1, HDHD3, HIC1, HILPDA, HOXA10, HOXC5, HRH1, HRK, IFIT1, IKBIP, ING1, ING2, INIP, INKA1, INKA2, IRF2BP2, ITPRIP, KANTR, KAZALD1, KCNG3, KRABD2, LEPROT, LIPT1, LPAR5, LRRN2, LTB4R, LYSET, MAFF, MAFG, MARCKSL1, MED7, METTL18, METTL26, MFAP3, MGAT1, MORF4L2, MPV17L, MRPL14, MSANTD2, MSL2, MT1F, MTHFD2L, NAA80, NANOS3, NFIL3, NHP2, NRM, OXLD1, PDP1, PDP2, PEX11A, PGAP4, PHLDA3, PIGW, POLR1D, PPP1R10, PPP1R3B, PRR15, PSMG4, PTGR3, PTRH2, PXMP4, PYCARD, RAB42, RANBP6, RHOU, RPP25L, S1PR1, S1PR5, SAXO2, SAYSD1, SCOC, SERTAD3, SETMAR, SIAH1, SLC61A1, SMIM12, SMIM30, SOCS4, SP8, SPRING1, SPRY2, SPRY4, STK32C, TAF9, TCEAL3, TCEAL4, TCEAL8, TCEAL9, THAP5, THEM6, TIGD6, TIMM8B, TIPE1, TMEM11, TMEM177, TOMM5, TRAPPC5, TRIR, TSC22D1, TSC22D2, TSC22D3, TSHZ1, TXNDC2, TXNL4A, TZMP1, VCF1, VHL, VPS8, XKR6, ZBED1, ZBED3, ZBED8, ZBTB14, ZBTB18, ZBTB22, ZBTB26, ZBTB3, ZC3H10, ZFP62, ZFR2, ZIC5, ZNF138, ZNF345, ZNF394, ZNF488, ZNF518B, ZNF551, ZNF574, ZNF765, ZSWIM3

Column: DataSheet4.xlsx-A3SS_SiHa_and_C33A-gene; DataSheet4.xlsx-A3SS_with_explanation-gene
Genes (335): AANAT, ABLIM1, ACIN1, ACSL4, ACTN1, ADAT1, ADCY3, ADGRL2, AFDN, ALG13, ANAPC15, ANKRD11, ANKRD28, ANO10, AP3B2, APBB2, APLP2, ARAF, ARHGAP12, ARHGEF10L, ARID3B, ARL4A, ASAH2B, ASAP1, ASH1L, ASNS, ASPM, ATG16L1, ATL2, ATP6V0A1, ATXN2L, AUH, AURKB, BCL2L12, BKGD, BMAL1, BRWD1, C12orf43, CABYR, CALD1, CAMTA1, CANX, CASP3, CCDC138, CCDC24, CCDC34, CCNH, CCNJ, CD2BP2, CD46, CDC25B, CDK5RAP1, CDK5RAP2, CENATAC, CFAP298, CFAP70, CHCHD10, CHN1, CHURC1, CIB1, CIB2, CLIP1, CLTB, CMC2, CNN3, CNTLN, CNTROB, COA8, COL11A1, COPG2, CORO7, COX18, COX4I1, COX7A2, CPT1C, CRELD1, CRTC3, CRYZ, CSDE1, CYB5D1, CYB5R5, DCTN2, DDX31, DENND3, DGCR2, DHDDS, DIDO1, DLG4, DMXL1, DNAJC27, DOCK9, DRC11, DYNC2LI1, EDF1, EHMT1, EIF2B3, EIF4G1, ENSA, EPB41L5, ESYT1, EVI5, EWSR1, FAAP20, FAM133B, FAM228B, FAM24B, FAM89B, FANCL, FBXL2, FBXO21, FBXO44, FGFR1, FGFR3, FKBP8, FLCN, FLYWCH1, FOXJ3, FSCN2, FUZ, GART, GCDH, GGCT, GLMN, GNAS, GNB1, GNL2, GRAMD1A, GTF2H2, HDDC3, HDHD3, HDLBP, HEATR3, HFE, HINFP, HLTF, HROB, IAH1, ICA1L, IDE, IFT22, IFT56, IKBKB, ILF3, IMPA1, INPP4A, INPP5B, IP6K2, IRF3, ITGA2, JUP, KCTD10, LCORL, LMF1, LNPK, LPGAT1, LRRC28, LRTOMT, LTAP1, MANEAL, MAPKAPK5, MCAT, MECP2, METTL6, MFSD11, MIER3, MIGA1, MMS19, MTCH1, MTFR1L, MTHFD1L, MTRF1L, NCLN, NEK4, NFKB2, NFYC, NIPAL3, NKIRAS2, NPLOC4, OAZ2, ODF2L, ORC3, OSBP2, OSBPL2, OSMR, P2RX5, PAAF1, PACSIN2, PAQR3, PCID2, PDIA4, PHAF1, PHB1, PISD, PITRM1, PKP4, PLEKHA7, PLEKHH3, POGLUT1, POLD2, PPIE, PPIP5K1, PPIP5K2, PPP2R5E, PRDM15, PREB, PRMT5, PRMT7, PRRT3, PSD, PSME1, PSME3, PUSL1, RAB40C, RAET1G, RALGPS1, RCHY1, RDX, RELA, RHEBL1, RIOX2, RMDN3, RNF10, RNF19A, RPL10, RPL28, RPL3, RRP36, RWDD2A, S100PBP, SCMH1, SDF4, SEMA3B, SENP1, SETDB1, SFXN5, SH3BP5L, SHC1, SHFL, SIPA1L1, SIRT6, SLC11A2, SLC22A17, SLC25A1, SLC25A39, SLC2A11, SLC37A3, SLC39A8, SLC52A2, SLC6A9, SMAD2, SORD, SPATA6, SPHK2, SREK1, SRP19, SRPK2, SS18L1, ST3GAL3, ST3GAL4, STK36, STOML2, STPG1, STX4, STYXL1, SUPT5H, SURF4, TASP1, TENT2, TGFBRAP1, TGIF1, THADA, THAP3, TIAL1, TIMM23B, TK1, TLE1, TM2D1, TMA7, TMCC1, TMED8, TMEM120A, TMEM150A, TMEM205, TMEM234, TMEM39B, TMEM91, TMEM94, TPD52L2, TPM1, TPM3, TPRA1, TRIT1, TSC22D4, TSPAN15, TTC23, TUBD1, TXNIP, UBE2D3, UBL7, UFSP2, ULK3, USP21, USP28, USP33, USP39, VCF1, VPS37A, VPS8, VRK2, WASF1, WDR4, WDR54, WDSUB1, XRCC6, YPEL1, ZBTB44, ZDHHC21, ZMYM1, ZNF133, ZNF148, ZNF195, ZNF20, ZNF200, ZNF226, ZNF23, ZNF326, ZNF333, ZNF41, ZNF512, ZNF562, ZNF587, ZNF627, ZNF717, ZNF747, ZSCAN31

Column: DataSheet4.xlsx-SiHa_Top_10_A3SS-Column1
Genes (6): C12orf43, CCDC34, HDHD3, SLC25A1, TGIF1, ZNF41
